Paper: PMC13598571
Gene lists read by software from the paper's tables and supplementary files (Rummagene). Names were converted to human gene symbols, whatever the organism studied; row order is not kept.

Column: DT-OLF-D6DT01497F-s001.pdf-4-Atom_1
Genes (10): C6 C9 PLAC8 C2 C12orf57 C4A C5 SUPT20H C3 C7

Column: DT-OLF-D6DT01497F-s001.pdf-6-Atom
Genes (8): C4A C2 C3 C5 C12orf57 C6 C9 C7

Column: DT-OLF-D6DT01497F-s001.pdf-6-Atom_1
Genes (6): C6 C7 C3 C5 C4A C2

Column: DT-OLF-D6DT01497F-s001.pdf-6-Atom_2
Genes (7): C9 C7 C3 C2 C4A PLAC8 C5
